Paper: PMC9263187 (part 2 of 2)
Gene lists read by software from the paper's tables and supplementary files (Rummagene). Names were converted to human gene symbols, whatever the organism studied; row order is not kept.

Column: Table_1.xlsx-Table_S1-Unnamed_7
Caption: in Seurat. The gene lists for T cells signature and macrophages were listed in **Tables S1**  Click here for additional data file
Genes (296): ABI3, ACP5, ADGRG1, AFAP1L2, AHI1, AHSA1, AKAP5, ALOX5AP, ANKRD28, ANXA6, APOBEC3C, APOBEC3G, ARHGAP9, ARL3, ASB2, ASXL2, ATP8B4, ATXN1, B3GNT2, BAG3, BATF, BBLN, BCL2L11, BHLHE40, BST2, BTG3, BUB3, CARS1, CBLB, CCL4, CCL4L1, CCL4L2, CCL5, CCND2, CCR5, CD2, CD200R1, CD27, CD2BP2, CD38, CD3D, CD3E, CD3G, CD6, CD7, CD70, CD82, CD8A, CD8B, CD96, CD99, CDK2AP2, CDK6, CEMIP2, CHN1, CHST12, CKLF, CLEC2B, CLEC2D, CLSTN3, CNOT6L, CORO1A, COTL1, CREM, CRTAM, CSF1, CST7, CTLA4, CTSW, CXCL13, CXCR3, CXCR6, DAPK2, DGKH, DRAP1, DTHD1, DUSP4, DYNLL1, EID1, ENSA, ENTPD1, EOMES, EVL, EZR, F2R, FABP5, FAM3C, FASLG, FKBP1A, FKBP4, FUT8, FYN, G3BP2, GALM, GALNT2, GAPDH, GATA3, GBP2, GBP5, GEM, GFOD1, GGA2, GNG2, GNLY, GOLIM4, GPI, GZMA, GZMB, GZMH, GZMK, HAVCR2, HCST, HNRNPLL, HOPX, HSP90AA1, HSP90AB1, HSPA8, HSPB1, HSPD1, HSPE1, HSPH1, ICOS, ID2, IDH2, IFI27L2, IFITM1, IFNG, IGFLR1, IKZF3, IL21R, IL2RB, IL2RG, IL32, INPP4B, ITGA1, ITGA4, ITGAE, ITGB7, ITM2A, JAKMIP1, JAML, KIR2DL4, KLRC1, KLRC2, KLRC3, KLRC4, KLRD1, KLRK1, KRT86, LAG3, LAT, LAYN, LBH, LCK, LCP2, LRBA, LSP1, LY6E, LYST, MAP4K1, MAPRE2, MTHFD2, MYO7A, NAB1, NAP1L4, NBL1, NCOR2, NDFIP2, NELL2, NHERF1, NKG7, NMB, NOP58, NPIPB5, NR3C1, NR4A2, OASL, OPTN, ORMDL3, PAG1, PAM, PARK7, PAXX, PCED1B, PDCD1, PDE3B, PDE4D, PDE7B, PGAM1, PGK1, PHLDA1, PKM, PLAAT3, PLAAT4, PLEKHF1, PPM1G, PPP1R16B, PRDM1, PRDX5, PRDX6, PRF1, PRKAR1A, PRKCH, PSMB10, PSMB8, PSMB9, PSTPIP1, PTMS, PTPN11, PTPN22, PTPN6, PTPN7, PTPRCAP, PTTG1, RAB1B, RAB27A, RABAC1, RALA, RALGDS, RASAL3, RASSF5, RBPJ, RDH10, RESF1, RGS1, RGS2, RHBDD2, RNF19A, RNF213, RUNX3, SAMSN1, SARDH, SH2D1A, SH2D2A, SH3BGRL3, SIRPG, SIT1, SLA, SLA2, SLC27A2, SLC2A8, SLC3A2, SLC7A5, SMC4, SNAP47, SNX9, SOD1, SPOCK2, SPRY1, SPTAN1, SQSTM1, SRGAP3, SRGN, SRI, SRRT, STAT3, STK17B, SUMO2, SUPT3H, SURF4, SYT11, SYTL2, SYTL3, TANK, TAP1, TERF2IP, THEMIS, TIGIT, TNFRSF18, TNFRSF1B, TNFRSF9, TNFSF4, TNFSF9, TNIP3, TOX, TOX2, TPI1, TRAF5, TRAT1, TRPS1, TSEN54, TTN, TUBA4A, UBC, UBE2F, UBE2L6, VCAM1, VPS37B, WHRN, WIPF1, WNK1, YARS1, ZBED2, ZBTB1, ZNF331, ZNF683

Column: Table_1.xlsx-Table_S1-Unnamed_8
Caption: in Seurat. The gene lists for T cells signature and macrophages were listed in **Tables S1**  Click here for additional data file
Genes (177): AAK1, ABLIM1, ABRACL, AHNAK, ANXA1, AQP3, ARHGAP15, BCL11B, BTG1, CAMK4, CCR6, CCR7, CD28, CD40LG, CD48, CD5, CD6, CD69, CDKN1B, CMTM8, CXCR4, DGKA, DPP4, EEF1A1, EEF1B2, EEF1G, EEF2, EEIG1, EIF3E, EIF3F, EIF4B, EMB, EML4, EPB41, ERN1, ETS1, FLT3LG, FOS, FOXP1, FYB1, GIMAP4, GIMAP7, GPR171, GPR183, ICAM2, IL7R, ITK, JUNB, KDSR, KLF2, KLRB1, LDHB, LDLRAP1, LEF1, LEPROTL1, LTB, MAL, MCUB, MGAT4A, NACA, NBEAL1, NCOR2, NOP53, NOSIP, OCIAD2, PABPC1, PASK, PBXIP1, PDCD4, PIK3IP1, PIM1, PTGER2, PTGER4, RACK1, RASGRP2, RBL2, RCAN3, RIPOR2, RORA, RPL10, RPL10A, RPL11, RPL12, RPL13, RPL13A, RPL14, RPL17, RPL18, RPL18A, RPL19, RPL21, RPL22, RPL23A, RPL24, RPL27, RPL27A, RPL28, RPL29, RPL3, RPL30, RPL31, RPL32, RPL34, RPL35, RPL35A, RPL36, RPL36A, RPL37, RPL37A, RPL38, RPL39, RPL4, RPL5, RPL6, RPL7, RPL7A, RPL8, RPL9, RPLP0, RPLP1, RPLP2, RPS10, RPS12, RPS13, RPS14, RPS15A, RPS16, RPS18, RPS19, RPS2, RPS20, RPS21, RPS23, RPS25, RPS26, RPS27, RPS27A, RPS28, RPS29, RPS3, RPS3A, RPS4X, RPS5, RPS6, RPS7, RPS8, RPSA, S1PR1, SARAF, SATB1, SELL, SERINC5, SESN1, SESN3, SH3YL1, SORL1, SPOCK2, STING1, SYNE2, TC2N, TCF7, TESPA1, THEM4, TLE5, TMEM123, TNFAIP3, TNFAIP8, TNFRSF25, TOB1, TOMM7, TPT1, TRADD, TRAT1, TSC22D3, TTC39C, TXNIP, ZFP36L2

Column: Table_1.xlsx-Table_S1-Unnamed_9
Caption: in Seurat. The gene lists for T cells signature and macrophages were listed in **Tables S1**  Click here for additional data file
Genes (685): ABRACL, ACAA2, ACAT2, ACOT7, ACP1, ACTB, ACTG1, ACTL6A, ACTR3, ACYP1, ADRM1, AHCY, AKR7A2, ALDOA, ANAPC11, ANAPC15, ANLN, ANP32A, ANP32B, ANP32E, ANXA5, AP2S1, APOBEC3C, APOBEC3G, ARHGAP11A, ARL3, ARL6IP1, ARL6IP4, ARL6IP6, ARPC1B, ARPC2, ARPC5, ARPC5L, ARPP19, ASF1B, ASPM, ATAD2, ATAD5, ATP5F1A, ATP5F1B, ATP5F1C, ATP5F1E, ATP5IF1, ATP5MC3, ATP5MF, ATP5MG, ATP5PF, AURKA, AURKAIP1, AURKB, BACC1, BANF1, BARD1, BATF, BAX, BAZ1B, BBLN, BCL2L12, BIRC5, BLOC1S1, BOLA3, BRCA1, BRCA2, BTG3, BUB1, BUB1B, BUB3, C12orf75, C1QBP, CACYBP, CALM2, CALM3, CAPZB, CARHSP1, CBX1, CBX3, CBX5, CCDC167, CCDC34, CCNA2, CCNB1, CCNB2, CCNF, CCT2, CCT3, CCT5, CCT6A, CCT8, CD38, CD3D, CD70, CD99, CDC123, CDC20, CDC25B, CDC45, CDC6, CDCA2, CDCA3, CDCA4, CDCA5, CDCA7, CDCA8, CDK1, CDK2, CDK2AP2, CDK4, CDK6, CDKN2A, CDKN2C, CDKN3, CDT1, CENPA, CENPE, CENPF, CENPH, CENPK, CENPM, CENPN, CENPU, CENPW, CEP55, CEP57, CFL1, CHAF1A, CHCHD2, CHEK1, CKAP2, CKAP2L, CKAP5, CKLF, CKS1B, CKS2, CLIC1, CLSPN, CLTA, CMC2, COMMD4, COPS3, CORO1A, COTL1, COX5A, COX6A1, COX6B1, COX6C, COX7A2, COX7B, COX8A, COXFA4, CRIP1, CTSW, CXCL13, CYB5B, CYC1, DBF4, DBI, DCTN3, DCTPP1, DCXR, DDB2, DDT, DDX39A, DEK, DEPDC1B, DHFR, DIAPH3, DLGAP5, DNAJC8, DNAJC9, DNMT1, DNPH1, DPM2, DRAP1, DSN1, DTL, DTYMK, DUSP4, DUT, DYNC2I2, DYNLL1, EBNA1BP2, EBP, ECT2, EID1, EIF2S2, EIF3I, EIF5A, ELOC, ENO1, ENSA, ENTPD1, ERH, ESCO2, ETFB, EWSR1, EXOSC8, EZH2, FABP5, FAM111A, FAM111B, FANCI, FBXO5, FDPS, FEN1, FIBP, FKBP1A, FKBP3, FOXM1, GALM, GAPDH, GBP1, GET3, GGCT, GGH, GINS2, GLO1, GLRX3, GMNN, GMPS, GNG5, GNLY, GPI, GSTO1, GSTP1, GTF3C6, GTSE1, GZMA, GZMB, H1-2, H1-3, H1-4, H1-5, H2AC11, H2AC17, H2AC20, H2AX, H2AZ1, H2AZ2, H3-3A, H3C2, H3C3, H4C3, HADH, HAT1, HAUS1, HAVCR2, HDAC1, HDGF, HELLS, HINT1, HINT2, HIRIP3, HJURP, HMGA1, HMGB1, HMGB2, HMGB3, HMGN1, HMGN2, HMGN3, HMGXB4, HMMR, HNRNPA1, HNRNPA2B1, HNRNPA3, HNRNPAB, HNRNPC, HNRNPD, HNRNPF, HNRNPM, HNRNPR, HP1BP3, HPRT1, HSD17B10, IDH2, IFI16, IFI27L1, IFI27L2, IFI6, IFNG, IFT25, IL2RA, IL32, ILF2, ILF3, IMPDH2, ITGAE, ITGB1BP1, ITGB3BP, ITM2A, JPT1, KHDRBS1, KIF11, KIF14, KIF15, KIF20B, KIF22, KIF23, KIF2C, KIF4A, KIFC1, KLRC1, KNL1, KNSTRN, KPNA2, KPNB1, LAG3, LAGE3, LBR, LDHA, LDHB, LGALS1, LIG1, LMNB1, LRR1, LSM2, LSM3, LSM4, LSM5, LY6E, MACROH2A1, MAD2L1, MAD2L2, MAGOH, MAGOHB, MCM10, MCM2, MCM3, MCM4, MCM5, MCM6, MCM7, MDH1, MDH2, MEA1, MELK, MIF, MIS18BP1, MKI67, MND1, MPC2, MRPL11, MRPL13, MRPL17, MRPL22, MRPL27, MRPL37, MRPL51, MRPL52, MRPS15, MRPS16, MRPS34, MSH6, MT1E, MT1F, MT1G, MT1X, MT2A, MTCH2, MTHFD1, MTHFD2, MXD3, MYBL2, MYL6, MYL6B, MZT1, MZT2A, MZT2B, NAA38, NABP2, NAP1L1, NAP1L4, NASP, NCAPD2, NCAPD3, NCAPG, NCAPG2, NCAPH, NCAPH2, NDC80, NDFIP2, NDUFA12, NDUFA2, NDUFA6, NDUFAB1, NDUFB10, NDUFB11, NDUFB2, NDUFB3, NDUFB6, NDUFB7, NDUFB9, NDUFC2, NDUFS3, NDUFS6, NDUFS8, NDUFV1, NDUFV2, NHERF1, NHP2, NME1, NONO, NOP56, NPM1, NRM, NSD2, NUCB2, NUCKS1, NUCLEOLIN, NUDC, NUDCD2, NUDT1, NUDT21, NUDT5, NUF2, NUSAP1, NUTF2, ORC6, PA2G4, PAFAH1B3, PAICS, PAQR4, PARK7, PARP1, PBK, PCLAF, PCMT1, PCNA, PDAP1, PDCD1, PDCD5, PDIA6, PFN1, PGAM1, PGK1, PHB1, PHF19, PHPT1, PIN1, PKM, PKMYT1, PLK1, PLP2, PMF1, PMVK, POLD2, POLD3, POLR2E, POLR2G, POLR2K, POLR3K, POMP, POP7, PPA1, PPDPF, PPIA, PPIH, PPM1G, PPP1CA, PPP1CC, PPP4C, PRC1, PRDX2, PRDX3, PRDX5, PRDX6, PRELID1, PRIM1, PRKDC, PRR11, PSIP1, PSMA1, PSMA2, PSMA3, PSMA4, PSMA5, PSMA6, PSMA7, PSMB1, PSMB2, PSMB3, PSMB6, PSMB7, PSMB8, PSMB9, PSMC2, PSMC3, PSMC5, PSMD14, PSMD4, PSMD7, PSMD8, PSME2, PSMG2, PTBP1, PTMA, PTMS, PTPN7, PTTG1, RAB11A, RAB27A, RAB5IF, RAC2, RACGAP1, RAD21, RAD23A, RAD51, RAD51AP1, RAD51C, RALY, RAN, RANBP1, RBBP4, RBBP7, RBBP8, RBM17, RBM3, RBMX, RBPJ, RBX1, RECQL, RFC1, RFC2, RFC3, RFC4, RFC5, RHEB, RHOA, RMI2, RNASEH2A, RNASEH2B, RNASEH2C, RNPS1, ROMO1, RPA2, RPA3, RPL39L, RPLP0, RPS27L, RPSA, RRM1, RRM2, RTRAF, RUVBL2, S100A4, SAC3D1, SAE1, SCCPDH, SEC11A, SERBP1, SET, SF3B2, SFXN1, SGO1, SGO2, SH2D1A, SHCBP1, SHMT2, SIRPG, SIVA1, SKA1, SKA2, SKA3, SLBP, SLC25A3, SLC25A5, SLC27A2, SLIRP, SMC1A, SMC2, SMC3, SMC4, SMS, SNRNP25, SNRNP40, SNRPA, SNRPA1, SNRPB, SNRPC, SNRPD1, SNRPD2, SNRPD3, SNRPE, SNRPF, SNRPG, SPAG5, SPC24, SPC25, SPDL1, SRI, SRP9, SRSF1, SRSF10, SRSF2, SRSF3, SRSF4, SSBP1, SSNA1, SSRP1, STMN1, STOML2, SUB1, SUMO1, SUMO2, SUMO3, SUPT16H, SUZ12, TACC3, TALDO1, TAP1, TCF19, TCP1, TESC, TEX30, TFDP1, TIMELESS, TIMM10, TK1, TMEM106C, TMEM109, TMEM14A, TMEM14B, TMEM14C, TMEM160, TMEM258, TMPO, TNFRSF18, TOP2A, TOPBP1, TPGS2, TPI1, TPM3, TPM4, TPRKB, TPX2, TRAPPC1, TROAP, TTF2, TUBA1B, TUBA1C, TUBB, TUBB4B, TUBG1, TXN, TXN2, TXNDC17, TYMS, UBA2, UBE2A, UBE2C, UBE2D2, UBE2I, UBE2L3, UBE2N, UBE2S, UBE2T, UHRF1, UNG, UQCC2, UQCRFS1, UQCRH, UQCRQ, USP1, VBP1, VCAM1, VDAC1, VDAC3, VIM, VPS29, VRK1, WDHD1, WDR1, WDR54, WDR76, XRCC5, XRCC6, YBX1, YEATS4, YWHAE, YWHAH, YWHAQ, ZCRB1, ZDHHC12, ZWILCH, ZWINT

Column: Table_1.xlsx-Table_S1-Unnamed_10
Caption: in Seurat. The gene lists for T cells signature and macrophages were listed in **Tables S1**  Click here for additional data file
Genes (322): ACP5, ACTA2, ADAT2, ADI1, ADTRP, AKIP1, ANAPC16, ANKRD10, ANXA7, APBB1IP, AQP3, ARHGDIB, ARID5A, ARID5B, ARL6IP5, ARPC1B, ARPP19, ATP5IF1, B2M, BATF, BAX, BBLN, BCL2L1, BEX3, BIRC3, BTG3, BUB3, C12orf57, CACYBP, CALM3, CARD16, CASP1, CCDC167, CCM2, CCND2, CCNG2, CCR4, CCR6, CCR8, CD2, CD247, CD27, CD28, CD3D, CD3E, CD4, CD5, CD58, CD59, CD7, CD70, CD82, CDKN1B, CHST7, CIRBP, CLEC2D, CMTM7, CNIH1, CNST, CORO1B, COX17, CRADD, CREB3L2, CREM, CTLA4, CTSC, CUL9, CUTA, CXCR3, CXCR6, CYTIP, DDIT4, DDX24, DNAJB1, DNPH1, DOK2, DUSP16, DUSP4, DYNLRB1, ELOVL5, ENO1, ENTPD1, EPC1, EPHX2, EPSTI1, ETV7, F5, FAAH2, FAM110A, FANK1, FAS, FBLN7, FCMR, FCRL3, FKBP1A, FKBP4, FOXO1, FOXP3, FRMD4B, G3BP2, GADD45A, GALM, GAPDH, GATA3, GBP2, GBP5, GCHFR, GCNT1, GEM, GK, GLCCI1, GLRX, GMFG, GNG2, GNG8, GRSF1, GTF3C6, HAPLN3, HDAC7, HDIP1, HNRNPLL, HOXB2, HPGD, HPRT1, HS3ST3B1, HSP90AB1, HSPA1A, HSPA1B, HSPA8, HSPB1, HSPD1, HSPE1, HTATIP2, ICA1, ICAM3, ICOS, ID3, IFNAR2, IGFLR1, IKZF2, IKZF4, IL10RA, IL12RB2, IL18R1, IL1R1, IL1R2, IL21R, IL2RA, IL2RB, IL2RG, IL32, IL6ST, INPP5F, ISCU, ISG20, ITK, ITM2A, JAK1, KCNN4, KDSR, LAIR2, LAT, LAYN, LBH, LCK, LEF1, LIMA1, LTA, LTB, MAF, MAGEH1, MAL, MALT1, MAP1LC3A, MAST4, MAT2B, METTL8, MRPS6, MSI2, MT1E, MYL6, NABP1, NCF4, NCOR2, NDFIP1, NDFIP2, NDUFA13, NDUFB1, NDUFC1, NDUFV2, NFKB2, NIBAN1, NICOL1, NINJ2, NMB, NOP10, NOP58, NSD3, OAS1, OCIAD2, OPTN, OTUD5, P2RY10, PAIP2, PAK2, PARK7, PBX4, PBXIP1, PCED1B, PELI1, PGAM1, PHACTR2, PHLDA1, PHTF2, PIK3IP1, PIM2, PIM3, PKIA, PKM, PMAIP1, PMVK, PPM1G, PPP1R2, PRDM1, PRDX2, PRKAR1A, PTP4A3, PTTG1, RAB11FIP1, RAC2, RAP1A, RASGRP1, REXO2, RGS1, RHBDD2, RHOG, RHOH, RNF145, RNF213, RORA, RPS26, RPS27L, RTKN2, S100A4, SAMSN1, SARAF, SAT1, SCAND1, SDC4, SDF4, SEC11C, SELL, SEPTIN6, SESN3, SH2D1A, SH2D2A, SH3KBP1, SIRPG, SIT1, SKAP1, SKP1, SLA, SLAMF1, SNX9, SOD1, SOX4, SPATS2L, SPOCK2, SQSTM1, SRGN, SRSF7, STAM, STAT3, STING1, STK17B, SUMO1, SUMO2, SYNE2, SYNGR2, TANK, TBC1D4, TERF2IP, TFRC, THADA, THEM4, TIAM1, TIFA, TIGIT, TLK1, TNFRSF18, TNFRSF1B, TNFRSF25, TNFRSF4, TNFRSF9, TNIK, TNIP1, TNIP2, TOX2, TPR, TRAF1, TRAF3, TRAF3IP3, TRIB2, TSPAN5, TSPYL2, TTC39C, UBC, UBE2B, UBE2D2, UCP2, UGP2, USP15, UXS1, VCP, VDR, YWHAB, ZBTB38, ZC2HC1A, ZC3H12D, ZC3H7A, ZNF292, ZNRF1

Column: Table_1.xlsx-Table_S1-Unnamed_11
Caption: in Seurat. The gene lists for T cells signature and macrophages were listed in **Tables S1**  Click here for additional data file
Genes (334): ABRACL, ACADVL, ADI1, ADRM1, ADSL, AHI1, AHSA1, APBB1IP, ARF5, ARID5B, ARL3, ARL6IP5, ASB2, ATP5F1B, ATP5MC3, BANF1, BATF, BBLN, BCAS3, BHLHE40, BIRC3, BLM, BTF3, BTLA, BZW1, C11orf58, C19orf53, C1QBP, CACYBP, CAMK4, CCNI, CCR4, CCR7, CCT2, CCT3, CCT6A, CCT8, CD2, CD200, CD247, CD28, CD3E, CD4, CD40LG, CD5, CD6, CD7, CD82, CDC37, CDK6, CHCHD2, CHN1, CHST7, CLEC2D, CLNS1A, CMSS1, CNBP, CNIH1, CORO1B, COX6A1, COX6C, CREM, CTLA4, CXCL13, DCP1B, DNAJA2, DNPH1, DUSP4, DYNLL1, EDF1, EEF1A1, EID1, EIF3I, EIF3L, EIF5A, EMD, ENO1, EPAS1, ERH, ETV7, FAAH2, FABP5, FAS, FBLN7, FKBP1A, FKBP4, FKBP5, FURIN, G3BP1, GALM, GAPDH, GEM, GK, GNA15, GNG2, GNG4, GPX4, GRAMD1A, GRSF1, GSPT1, H2AZ1, H2AZ2, H3-3A, HDIP1, HIKESHI, HINT1, HMGN1, HNRNPA1, HNRNPC, HNRNPK, HNRNPLL, HSP90AA1, HSP90AB1, HSPA8, HSPB1, HSPD1, HSPE1, HTATIP2, ICA1, ICOS, IGFBP4, IGFL2, IGFLR1, IL2RG, IL6ST, ILF2, ISCU, ITM2A, ITPR1, JAK1, JAML, KIAA0319L, KLRB1, LAT, LBH, LDHB, LHFPL6, LIMA1, LIMS1, LMNA, LPXN, LRRC8D, LRRN3, LTAP1, MAF, MAGEH1, MAGOH, MAL, MAP1LC3A, MAT2B, MDH1, MEAF6, METTL8, MFHAS1, MIF, MRPL34, MRPS6, MSI2, MT1E, MT1F, MT1G, MT1X, MT2A, MTHFD2, MYL6, MYL6B, NAP1L4, NBEAL1, NCDN, NDFIP1, NDFIP2, NDUFA6, NDUFAB1, NDUFV2, NFATC1, NFKB2, NHP2, NIBAN1, NICOL1, NINJ1, NMB, NPDC1, NPM1, NR3C1, NSMCE1, NUDC, NUDT5, NUTF2, OAZ1, OPTN, PAK2, PARK7, PASK, PBXIP1, PCBP2, PDCD1, PDCD4, PDCD6, PDCL3, PDE3B, PDE4D, PDE7B, PEBP1, PGAM1, PGK1, PGM2L1, PHACTR2, PHLDA1, PKIA, PKM, POLR2E, PPA1, PPIA, PPM1G, PPP1CC, PPP4R2, PRDX1, PRDX2, PRKAR1A, PSMA5, PSMB1, PSMB6, PSMC4, PSMD13, PSMD8, PTGES3, PTPN13, RAB5IF, RABGAP1L, RAN, RANBP1, RANGAP1, RAP1B, RBPJ, RDH10, RELB, REXO2, RHBDD2, RIC8A, RNF19A, RNPS1, RORA, RPLP0, RPS27L, RPSA, RTRAF, SARAF, SDF4, SEC11A, SEC11C, SEC61B, SELENOT, SEPTIN6, SERBP1, SESN3, SF3B4, SF3B6, SFXN1, SH2D1A, SH2D2A, SIAH2, SIRAL2, SKP1, SLC1A4, SLC25A3, SLC3A2, SMCO4, SMS, SNRPE, SNRPG, SNU13, SNX9, SOD1, SOX4, SPOCK2, SPTAN1, SQSTM1, SRGN, SRP14, ST13, STAM, STAT3, STAT5A, STING1, STIP1, SUMO1, SUMO2, SUPT4H1, TANK, TBC1D4, TGIF1, THADA, TIAM1, TIFA, TIGIT, TLK1, TMEM123, TMEM167A, TMEM50A, TNFAIP8, TNFRSF18, TNFRSF25, TNFRSF4, TNFSF8, TNIK, TNIP1, TNIP2, TOMM5, TOX, TOX2, TPI1, TRABD2A, TRAF1, TRAF4, TRAT1, TRMT112, TSHZ2, TUBB4B, TUFM, UBE2I, UBE2N, UCP2, VCF1, VCP, VDAC1, WDR83OS, XCL1, XRCC6, YIPF3, YWHAB, YWHAQ, ZBED2, ZC3H12D, ZNF281
